Paper: PMC7396576
Gene lists read by software from the paper's tables and supplementary files (Rummagene). Names were converted to human gene symbols, whatever the organism studied; row order is not kept.

Column: fmicb-11-01655.nxml--Unnamed_6
Caption: knowledge on S. cerevisiae, H. sapiens, and A. thaliana as a blueprint (Figure 1, **Table 1**)  Putative or experimentally verified enzymes of the mevalonate pathway in different organismsNameACAT1ACAT2HMGCS1HMGCS2HMGCRMVKPMVKMVDIDI1IDI2FDPS
Genes (11): PMVK, FDPS, ACAT1, HMGCS1, ACAT2, MVK, HMGCR, IDI1, HMGCS2, MVD, IDI2
